Paper: PMC6348267
Gene lists read by software from the paper's tables and supplementary files (Rummagene). Names were converted to human gene symbols, whatever the organism studied; row order is not kept.

Column: fgene-09-00733.nxml--Locus
Caption: transcripts (FDR < 0.05, Supplementary Table S8) and also with the lead SUA1 SNP rs7188**4**  Colocalization of Köttgen SUA1 signal and SUA1 trans-eQTL signalsSLC5A8TNKSEHHADHENTPD3-AS1ARHGAP35CCDC6RP11-386L12.1SLCO3A1BTLACCDC79DLGAP1TBC1D10B
Genes (10): ARHGAP35, BTLA, CCDC6, DLGAP1, EHHADH, SLC5A8, SLCO3A1, TBC1D10B, TERB1, TNKS

Column: Table_1.xlsx-Table_S8-Unnamed_1
Caption: but with lowered expression of LINC01229 (e.g., rs7188445_G Supplementary Figure S3 and Supplementary Table **S1**)  Click here for additional data file
Genes (8): ARHGAP35, BTLA, CCDC6, DLGAP1, EHHADH, SLCO3A1, TBC1D10B, TERB1
